Gene lists read by software from the paper's tables and supplementary files (Rummagene). Names were converted to human gene symbols, whatever the organism studied; row order is not kept.

Genes (58): PPP3CA, TP63, CCNE2, NHERF1, CAV1, SNAI1, HDAC5, NOP53, NCOA3, CDX2, CSNK2A1, PIK3R1, BBC3, SMAD4, CDKN2A, CREB1, GRIN1, CDC27, HDAC7, DDB1, NOTCH1, PTPN14, DLG1, EGR1, KAT2B, UHRF2, EZH2, SMAD3, CSNK2A2, ERBB2, NHERF2, S100A8, GSK3B, PTEN, ATF2, SRC, CASP8, PIK3CA, NFKB1, HIF1A, MAGI2, PXN, CASP3, ACTB, AKT1, CBL, LIMA1, LCK, SMAD2, HDAC3, PTPN6, CREBBP, PPARG, NFKBIA, PKN2, SUZ12, S100A4, PDGFRB
Column: ncomms9093-s4.xlsx-C_-_in_common-Supplementary_Data_3_Common_list_for_PTEN_and_CTNNB1
Caption: Supplementary Data 3Common list for PTEN and CTNNB1

Genes (927): TNFRSF11B, RAPGEF2, RBM39, BRIX1, CYB5A, HMG20B, CXXC4, HNRNPA2B1, ITGA6, CDH6, GEMIN5, VCAM1, TWIST1, BTF3, ANXA1, PKP3, MAP3K11, PTPRK, PTPRG, TBR1, TBL1XR1, CD99, CYP24A1, ITGA1, KIFC1, KCNIP4, CBY1, DCX, F2R, FZD7, POLR2A, PPM1A, IRF8, ITGB7, DLGAP1, RBMX, FLOT2, TCF7, AQP4, WIF1, SFN, NFKBIA, EVX1, CEBPB, NCOA3, GHR, CUL4A, DCT, TGFBR2, LCK, MYL4, UCHL1, DSC3, CTNNAL1, TJP1, PTPRZ1, IRF4, CDH2, SNAI1, SATB1, F13A1, CIDEC, BRCA1, DHX9, LHB, CASP8, NHERF1, TFAP2A, FEN1, WNT7B, CDKN2D, ATM, IDO1, ZEB1, EP400, NUCLEOLIN, HNF1A, IMPDH2, PTPRC, CDH11, PLK1, RUVBL2, PARD3, NR4A1, PLAUR, CDH9, ANP32B, NPTX1, LAP3, SPI1, MAP1LC3B, CXCL9, SLC1A5, ARHGEF7, ACAP1, SLC6A1, SOX2, LGALS3, HNF4A, DBH, PTPRU, TSC22D1, CRYAB, TPRA1, CDH5, NR5A1, MST1R, DDX1, PTPN1, DIO1, SIX1, SNAI2, MACF1, SIRT1, ABL1, PDAP1, SMS, DLL1, PBDC1, LRP2, CCR7, MDFI, MAML1, COL4A5, PTCH2, MMP3, NANOG, ARHGDIA, CDH3, BGN, CACNA1A, FER, GRIK1, AHR, PLPP3, CTNND1, LMX1B, CA3, ALDH3A2, NCOA2, TCF7L1, TLE1, CDH1, BAMBI, VDR, EDIL3, EOMES, GCG, NR0B1, DKK1, LBH, RUNX2, LIMD2, HOXA5, CYP11A1, FGF18, CDH22, IL1B, CEACAM1, CSNK1E, FOXO4, RAD23A, CDX2, SLC6A2, IL10, CALCOCO1, PIK3R1, CHUK, TIMP3, SCN5A, NKX3-1, TUBA1A, SMAD7, TNC, FABP4, INVS, CCN2, GREM1, TBP, UBTF, INSL6, PHLDA2, TLE4, HIF1A, UBE2R2, ID4, FCER1G, S100A4, CTNNA2, TRA, NRP2, CSNK1A1, CAPZB, GET4, CNKSR3, PKP2, ATF3, LAMC2, ZFP42, PKN2, TBL1X, RAB18, CTDSPL, KLF5, MYLK, HDAC3, CNN2, CLTA, CDH4, FOSL1, CSNK2A2, NOP53, KMT2D, XRCC5, DDX5, DEFA5, NIPSNAP1, PMCH, S100A8, MUC6, HSPB8, ATP6V0A1, APPL1, JRK, HMGB2, ORC4, PTPRO, PSEN1, MMP14, IL13, PIK3CA, ENO3, PRPF6, XRCC6, EWSR1, FAF1, NFATC1, EPAS1, H1-0, OAT, IFRD1, VEGFA, APOD, HDAC5, SOX4, EPHB4, TSPAN8, HNRNPU, HNRNPA1, CFD, PFN1, ZFYVE9, CRIP1, CDH17, CCNE2, TADA2A, SHOX2, NAT8, TNIK, CDH18, FANCL, LMO7, CSN2, WNT11, NCOR2, CTNNA3, ACAN, POU5F1, PRMT1, BHLHE40, ITGAL, GAD1, UHRF2, MMP2, WNT6, TFDP1, KMT2A, NLK, SET, GRIN1, HHEX, PRRC2A, CTSF, STK39, ZBTB33, HINT1, EIF5A, SMAD6, CSNK1D, MFGE8, TAX1BP3, UBQLN4, IGFBP2, KAT2A, PROP1, SHH, RUNX3, NSD2, ETV4, SMAD2, KRAS, DIO2, HSPE1, MMP15, LPL, FYN, CCL7, NPHS2, SDCBP, PAX7, FGFBP1, PRKACA, PKD2, ADRA2C, CHGA, FGFR1, TOP2A, PTPN14, ENPP1, ATF2, SMAD3, MAP4, HOXB4, IGF1R, ARMC8, MPZ, BCL9, MEN1, NOS2, MPEG1, LDHB, RAB8B, TRAF1, ABCD4, TERT, PRPF38B, CYP51A1, GJB1, RARA, NRCAM, CEBPA, FANCC, DIAPH3, CDKN2A, HIPK2, COPS8, ZNF624, MEOX1, YES1, CD34, HOXB7, CDKN1C, CDH15, PIGC, BCL9L, SUV39H1, ETV5, ZIC1, KDR, CAV1, BCAP31, CDH7, PTN, ERMN, IFITM1, ARFGAP3, FGF9, TRH, SPP1, NIPSNAP2, FOXM1, GRIK5, AKT2, FOXB1, MAGI2, RAC1, LEF1, ME1, NCOA1, SERBP1, MSX2, FHL1, CDKN1B, AKAP12, AGRN, TCF4, SERPINA3, LY6E, CDON, NCAM1, CD44, ACTC1, CYP19A1, SYNM, CCNA2, LRRFIP1, PAX1, AKT1, SNCA, FLT1, PPP1R2, PARP1, GSK3B, PKD1, FOXC1, PAK1, BMP2, MYOD1, NDRG2, SMARCA5, L3MBTL3, CSF1R, SFRP1, PTPN11, HDAC4, VEZT, CASP3, STARD7, FRAT1, EHD1, IRF3, ATOH1, SOX5, SH2B2, DAZAP2, STXBP1, GRIK2, CLDN5, ACVR2A, ENO2, CTBP1, SCGB2A2, CYP2E1, MPZL2, BCL2, AKAP13, SMAD1, MITF, SORBS3, RAI14, GPX2, ECM1, POLR2E, FGF8, TLE5, YAP1, CDK7, RANBP2, CYP2D6, OGG1, NF2, SFRP4, IFNB1, CCT2, COL4A1, LRRK2, FAS, ID3, CAPN1, EGR1, TGM2, GADD45G, NKD1, PRKCA, ADSS2, HIC1, WT1, TOB1, RETN, TP63, CDC73, SIM2, SCRIB, TRRAP, ABCD2, SEMA5A, RPSA, ADGRG2, QKI, HSD17B2, CRABP2, SOX17, SLC12A2, ITGA9, SUZ12, SERPINA5, SEC61A1, SESN1, CA9, GSKIP, APC2, RACK1, ISG15, CDH16, AOC3, CUX1, EMD, FHL2, CEMIP2, MET, MUC1, AHCTF1, TCF7L2, EYA2, FUS, AFP, MTMR7, YTHDC2, HDAC2, CTHRC1, SLC1A2, TWIST2, MLLT6, ZNF318, FBLN2, LIPA, ALDH1A1, GLI1, VCAN, RXRA, CYP7B1, C6, DPEP1, NUP62, FZD3, SELENOW, PTPRQ, SCD, ACTA2, PCNT, PTPRB, GRIN2B, COPS2, INHA, ANXA2, FOXO3, FOXF2, BOC, ERBB2, CARM1, NUP153, KRT5, IRS1, RUVBL1, RCN1, MYOG, MTA1, MMP9, LMNA, POU3F2, ALG3, CAPNS1, IL1R1, PLS3, COMMD3-BMI1, PITX2, FBXW11, CELSR1, ESR2, CER1, MMP1, LMO2, HSPA8, PTPN13, IGFBP5, MYF5, HNRNPA0, MYH3, GLI2, PRKG1, RGN, EDN3, TRD, HDAC6, CENPM, MAPK8, LHCGR, SPAG11B, DDX50, CRIPTO, PDE4B, DLG5, CREBBP, LHX2, BMP7, PCP2, CCNE1, SOX7, COL4A2, DLG1, ITGB2, SF3A1, ERBIN, CHD8, MAPK9, NFKB1, KLK3, PRKCSH, MAGI1, ASH2L, JADE1, GOLM2, ACTN4, CPSF4, CLDN2, SAA1, CYP4F12, PIN1, TNS4, ACTR3, NEUROG1, NHERF2, EZR, AKAP5, WNT4, KRT7, PCSK1, SNRPD1, KAT2B, PCSK6, NUDT7, CSNK2A1, SMARCA4, ZBTB7A, CXCL8, CDX1, CDH8, PRDM1, DOK1, FOXQ1, RYK, GRIN2A, BCCIP, PPP3CA, PXN, CDK2AP1, ABCB1, TGFA, SERPINE2, ID2, FHIT, LGALS9, ACP1, USF1, RAB3A, PAX8, DACT2, CTSZ, HDAC7, COL2A1, COL1A1, LECT2, PPP2R1A, PTPRJ, PAX3, MBD3, CYB5R3, AR, KANK1, CDKN2B, MYO7A, HYCC1, CACYBP, TOB2, PTPRF, EPHB2, ATF4, NOX1, RPL41, GIT2, JCHAIN, PTEN, GNA12, ITGB1, SOX11, AKAP11, PPARG, NCOR1, DSP, HNRNPM, PRKAR1A, ANP32A, DLL4, RAPSN, AQP5, KLRC3, FOXO1, PHB1, IGF2BP1, BCL2L1, DACT1, FBRS, PTPN6, CYP1A2, FAT1, NOTCH1, JUP, COL27A1, MSX1, NAA10, CCNA1, CAMK2A, MAN2B1, PSAP, SOX6, NRG1, MAPRE1, VAV1, BIRC5, IQGAP2, QPCT, SERPINA1, TRAF4, CDC27, SNX9, ADRB1, COPS3, H1-2, NEUROD1, PCCA, NR4A2, ERBB3, NFYB, KLF4, TNFSF11, PDGFRB, ARHGAP32, GADD45A, CREB1, GJB2, TBX5, RPL21, SOX9, FOXC2, PYGO2, YBX1, EDN1, DDB1, UBA1, TH, TMSB15A, KIF3B, BLTP1, GLIS2, BCL2L11, KIF23, KRT1, FSTL3, SKP1, IGF2, PSMD6, CCN4, DVL2, EPCAM, CCN1, INHBB, COL4A6, MMP7, PODXL, PCNA, SUFU, IKBKB, EZH2, MAP2K5, BTRC, PRSS35, SCAP, AXIN2, GLUL, LAMB1, SERPINE1, IHH, PTCH1, UBE2B, GTPBP6, RBP4, NME3, TGFB3, LIMA1, PHB2, GJA1, BCL3, AXIN1, SLC26A2, NONO, MME, NEURL2, AJAP1, WNT1, HNRNPK, CXADR, GPR137B, EPHB3, TCF3, MAP3K1, ACTB, PMP22, USP9X, HTRA1, TIMP1, EMX2, GRIP1, SRC, GAST, CD82, HSPD1, HNRNPUL1, ARL4A, CST4, CYP8B1, TELO2, CRAT, CBLL1, GIPC1, ADIPOQ, BRMS1L, IL4, UBE2D1, PKM, CCND1, TBX20, GNAO1, SIAH1, PML, RBBP5, C1QBP, CTNNBIP1, SYK, CTNNB1, CACNA1G, FSHB, GDNF, SGK1, LRP6, PPP2CA, MMP23B, CDH10, BMP4, PTK7, BMP1, SMAD4, PTGS2, NUMB, MCL1, GNG10, GADD45B, IQGAP1, TBXT, NPM1, WWTR1, TUBA4A, PHF6, MSH6, DVL3, ABCC1, NKX2-1, KLK2, CDK5, CD4, CTNND2, PSEN2, CBL, ARID4B, VCL, LGR5, NUP98, FOXA2, DVL1, DNAJC8, RB1CC1, SEMA3C, GATA2, E2F4, PLAU, MMP16, DIXDC1, CDK5R1, AP3D1, MECOM, ISL1, HERC5, PTPN12, CASK, HESX1, PTH1R, FERMT2, THRB, ELOVL3, PSMD2, ALCAM, HHIP, DDX17, SQSTM1, LEO1, PRKCB, GATA3, SNRNP70, SP7, SRF, USO1, RPLP2, PCDH9, TNRC6B, PDE1C, CDKN1A, TMPO, HAPLN1, NDRG1, FGD2, UGCG, ASCL2, CTNNA1, PECAM1, HDGF, TADA3, CCND2, SH3KBP1, DACT3, KIFAP3, ILF3, LHX1, CYP2A13, AMER1, APC, PTCRA, NR5A2, L1CAM
Column: ncomms9093-s2.xlsx-A_-_ctnnb1_list-Supplementary_Data_1_CTNNB1_interactome
Caption: Supplementary Data 1CTNNB1 interactome

Genes (179): PTPN14, G3BP2, VIM, ANAPC4, WNT4, GRIN1, PPP3CA, KDM1A, RAB11B, PTPA, MCRS1, NFKBIB, LATS1, DLG4, NOTCH2, NHERF1, NFKB1, SUZ12, MAST2, MAGI2, CASP3, PTK2B, TTBK2, FRK, ANAPC5, KPNA1, PREX2, ADGRF3, PIK3R2, CRTC1, AFF1, CSNK2A1, PDGFRB, UBE2L3, PRDX1, CDC27, CTBP2, CCNE2, COPZ1, RPS6KB1, EIF2AK2, HDAC7, BCL6, P3H4, IRS4, S100A7, UBE2I, PIK3CB, NFKBIA, CASP8, FBXW7, DBF4B, DDB1, CRKL, FBN2, CHGB, SNAI1, EGR1, TP63, CBL, PIK3CA, DBN1, PIK3R1, KAT2B, ANAPC7, YKT6, CREB1, MTOR, SMAD3, GFRA2, PKN2, INHBE, WWP1, ITK, HTR2C, PDGFRA, SUMO3, PXN, UBA7, PPP1CA, HDAC3, MAGI3, S1PR2, HIF1A, NCOA3, GSK3B, PTPN6, NOP53, S100A9, SHARPIN, UHRF2, LCK, KRT10, MC1R, SRC, MAP2K6, KRT14, WWP2, TXN, RAD51, COPS6, BMI1, MAST3, PLAGL1, FABP5, FZR1, ROCK1, JARID2, SMURF2, NHERF2, PLCG1, MAST1, GFI1, EZH2, CSNK2A2, SMAD2, MTMR2, ATF2, BAP1, PTEN, QRFPR, STK11, NR2E1, KLF6, NOTCH1, CENPC, GSN, CAV1, RBFOX2, DYNLL2, EPHB1, EIF4EBP1, CUL4B, NEDD4, PPP1R10, UTP14A, ANG, PARK7, CDX2, STUB1, S100A4, MED12, ARHGAP26, BCAR1, ZNF787, EEF1A2, ACTB, SHC1, PTK2, ERBB2, BAD, MVP, BBC3, ZEB2, KPNB1, NDFIP1, HDAC5, S100A8, SMAD4, LIMA1, PINK1, MAN2C1, GSK3A, XIAP, TP73, MYL2, AKT1, PPARG, STAT5A, CREBBP, RPL14, PSMA1, CDKN2A, AMHR2, RPS6KB2, RB1, SMTN, NDFIP2, DLG1
Column: ncomms9093-s3.xlsx-B_-_pten_list-Supplementary_Data_2_PTEN_interactome
Caption: Supplementary Data 2PTEN interactome

Paper: PMC4560817
